Paper: PMC11802351
Gene lists read by software from the paper's tables and supplementary files (Rummagene). Names were converted to human gene symbols, whatever the organism studied; row order is not kept.

Column: 1672-9145-2025-57-1-33.nxml--Unnamed_2
Genes (52): ALKBH1, ALKBH3, ALKBH5, ALKBH7, ALYREF, CNBP, DDX21, DKC1, FTO, METTL14, METTL16, METTL3, METTL4, METTL5, NAT10, NOP2, NSUN2, NSUN3, NSUN4, NSUN5, NSUN6, NSUN7, PARN, PRRC2A, PUS1, PUS10, PUS3, PUS7, PUS7L, PUSL1, QKI, RBFOX2, RBM33, RPUSD2, RPUSD3, RPUSD4, TGS1, TRDMT1, TRMT10C, TRMT112, TRMT61B, TRUB1, TRUB2, WTAP, YBX1, YTHDC1, YTHDC2, YTHDF1, YTHDF2, YTHDF3, ZC3H13, ZCCHC4
